Paper: PMC11190556
Gene lists read by software from the paper's tables and supplementary files (Rummagene). Names were converted to human gene symbols, whatever the organism studied; row order is not kept.

Column: main.nxml-Table_1-ID
Genes (13): CA1, CA10, CA11, CA12, CA13, CA2, CA3, CA4, CA5A, CA6, CA7, CA8, CA9
